Paper: PMC12241563
Source: Rummagene, which extracts columns of genes from supplementary tables. Genes are given as human symbols even where the study used another organism, and not in the table's order.

Column: 41467_2025_61644_MOESM1_ESM.pdf-0-Gene
Genes (18): ABCG2, CYP2B6, CYP2C19, CYP2C9, CYP3A5, CYP4F2, G6PD, HLA-A, HLA-B, HLA-DQA1, HLA-DRB1, IFNL3, NAT2, NUDT15, SLCO1B1, TPMT, UGT1A1, VKORC1

Column: 41467_2025_61644_MOESM1_ESM.pdf-1-Unnamed_0
Genes (8): CYP2C19, CYP2C9, CYP3A5, CYP4F2, NUDT15, SLCO1B1, TPMT, UGT1A1
